Paper: PMC7575224
Source: Rummagene, which extracts columns of genes from supplementary tables. Genes are given as human symbols even where the study used another organism, and not in the table's order.

Column: PHY2-8-e14612-s001.docx-0-Gene_Abbreviation
Caption: a 0.6 mm flow µ‐slide (a chambered coverslip; Ibidi, Germany, catalog number 80186; Figure **S1**)  Supplementary Material  Click here for additional data file
Genes (77): ACE, ADAM17, AGT, AGTR1, ALOX5, ANGPT1, ANXA5, APOE, BAX, BCL2, BCL2L1, CALCA, CASP1, CAV1, CCL2, CCL5, CDH5, CFLAR, COL18A1, CX3CL1, EDN1, EDNRA, ENG, F2R, F3, FAS, FASLG, FGF1, FGF2, FLT1, FN1, HIF1A, HMOX1, IL11, IL1B, IL3, IL6, IL7, ITGA5, ITGAV, ITGB1, ITGB3, KDR, KIT, KLK3, MMP1, MMP2, MMP9, MT-CO2, NOS3, NPPB, NPR1, OCLN, PDGFRA, PECAM1, PF4, PGF, PLAT, PLAU, PLG, PROCR, PTGIS, PTK2, SELE, SELL, SELPLG, SERPINE1, SOD1, SPHK1, TEK, THBD, THBS1, TIMP1, TNF, TYMP, VEGFA, VWF

Column: PHY2-8-e14612.nxml--Gene
Caption: TRAIL on endothelial gene expression under pro‐atherogenic conditions, an in vitro oscillatory flow model (±**1**)  Genes up/downregulated by tumor necrosis factor‐related apoptosis‐inducing ligand (TRAIL) (100 ng/ml) in HAECs exposed to OSS (±10 dynes/cm2) for 24 hr. N = 3. Results pooled for display purposesSERPINE1SOD1SPHK1TEKTFPITGFB1THBDTHBS1TIMP1TNFTNFSF10TYMPVCAM1VEGFAVWF
Genes (14): ACE, ADAM17, ANGPT1, ANXA5, BAX, BCL2, BCL2L1, CALCA, CASP1, CASP3, CAV1, CCL2, CCL5, CDH5

Column: PHY2-8-e14612.nxml--Gene_1
Genes (13): COL18A1, CX3CL1, EDN1, EDN2, EDNRA, ENG, F2R, F3, FAS, FGF1, FGF2, FLT1, FN1

Column: PHY2-8-e14612.nxml--Gene_2
Genes (14): HIF1A, HMOX1, ICAM1, IL11, IL3, IL6, ITGA5, ITGAV, ITGB1, ITGB3, KDR, KIT, MMP1, MMP2

Column: PHY2-8-e14612.nxml--Gene_3
Genes (15): MMP9, NOS3, NPR1, OCLN, PDGFRA, PECAM1, PF4, PGF, PLAU, PTGIS, PTGS2, PTK2, SELE, SELL, SELPLG

Column: PHY2-8-e14612.nxml--Gene_4
Genes (15): SERPINE1, SOD1, SPHK1, TEK, TFPI, TGFB1, THBD, THBS1, TIMP1, TNF, TNFSF10, TYMP, VCAM1, VEGFA, VWF
